Paper: PMC12732809
Source: Rummagene, which extracts columns of genes from supplementary tables. Genes are given as human symbols even where the study used another organism, and not in the table's order.

Column: ijms-26-11920.nxml-Table_5-Unnamed_1
Genes (10): TLR1, TLR10, TLR2, TLR3, TLR4, TLR5, TLR6, TLR7, TLR8, TLR9
